Paper: PMC12509755
Gene lists read by software from the paper's tables and supplementary files (Rummagene). Names were converted to human gene symbols, whatever the organism studied; row order is not kept.

Column: mmc2.xlsx-Table_S2-Unnamed_3
Genes (5): KRT4 KRT1 KRT5 KRT3 KRT7

Column: mmc2.xlsx-Table_S3-Unnamed_3
Genes (14): KRT10 KRT20 KRT24 KRT14 KRT3 KRT7 KRT5 KRT18 KRT16 KRT9 KRT15 KRT1 KRT4 KRT17

Column: mmc2.xlsx-Table_S3-Unnamed_5
Genes (9): KRT4 KRT7 KRT1 KRT18 KRT9 KRT15 KRT10 KRT3 KRT5
